Paper: PMC3676806
Gene lists read by software from the paper's tables and supplementary files (Rummagene). Names were converted to human gene symbols, whatever the organism studied; row order is not kept.

Column: ijms-14-09686.nxml--Symbol; ijms-14-09686.pdf-2-Symbol
Caption: Primers were designed using Primer3 software (http://simgene.com/Primer3) and are described in **Table 8**  Primer sequences, slope, PCR efficiency and RSq of each of the 20 genes + 2 housekeeping genesB2MACTBFBX031FGF18BCL2IGFBP7IDEAYTL2ORC6LMS4A7OSOX2PITRM1TGFb3PRC-1-201GPR180MMP9IGFBP6IRS1IL6ST210IGF1TNSFSERF1A
Genes (20): IGFBP7, FBXO31, IGF1, IRS1, MS4A7, LPCAT1, BCL2, GPR180, TGFB3, IDE, PITRM1, ORC6, IGFBP6, SERF1A, QSOX2, FGF18, MMP9, TNFSF10, IL6ST, PRC1

Column: ijms-14-09686.nxml--Symbol_1
Genes (38): RAB6A, TNFRSF21, PITRM1, RFC4, TSPYL5, TNFSF10, ECI2, PRC1, CDCA7, MKI67, TNFRSF12A, NDC80, UCHL5, OXCT1, EXT1, NUSAP1, MMP9, SLC66A1, AP2B1, PGR, CCN4, SCUBE2, LPCAT1, DCK, EBF4, ORC6, STK32B, SLC2A3, DTL, MMP11, TNFRSF10B, TGFB3, COL4A2, MYBL2, SERF1A, EGLN1, PALM2AKAP2, ECT2

Column: ijms-14-09686.nxml--Symbol_2
Genes (35): QSOX2, MKI67, IL17RB, IGF1R, SLC2A3, MCM6, IGF2, IGFBP6, GSTM3, HOXB13, ERBB2, GRB7, IGFBP5, PALM2AKAP2, IDE, MELK, ZNF385B, IGFBP7, RUNDC1, GPR180, FGF18, IRS1, RTN4RL1, FBXO31, SERF1A, IRS2, IGFBP4, FLT1, IL6ST, PLAAT1, MS4A7, INSIG1, IGF1, GSTM1, DHX58

Column: ijms-14-09686.nxml--Unnamed_0; ijms-14-09686.pdf-7-Unnamed_0
Genes (16): IGFBP6, B2M, IGFBP7, ORC6, MS4A7, FGF18, IDE, GPR180, LPCAT1, BCL2, SERF1A, ACTB, PITRM1, MMP9, IGF1, IRS1

Column: ijms-14-09686.pdf-0-Symbol
Genes (14): LPCAT1, MSANTD3, BIRC5, BCL2, TMEM74B, CD68, AP2B1, CCNB1, AURKA, CMC2, BBC3, CCNE2, ALDH4A1, BAG1

Column: ijms-14-09686.pdf-0-Symbol_1
Genes (19): NUSAP1, SCUBE2, SLC66A1, SERF1A, MMP11, NDC80, RAB6A, PGR, MYBL2, MMP9, PITRM1, MKI67, OXCT1, PALM2AKAP2, ECI2, PRC1, RFC4, SLC2A3, ORC6

Column: ijms-14-09686.pdf-0-Symbol_2
Genes (20): IGFBP6, IGF2, IRS2, IL17RB, IGF1R, MS4A7, ZNF385B, SLC2A3, IGFBP4, IGFBP7, MKI67, PALM2AKAP2, MCM6, IGFBP5, MELK, IL6ST, IGF1, DHX58, INSIG1, IRS1

Column: ijms-14-09686.pdf-1-Symbol
Genes (18): DIAPH3, CENPA, FGF18, EXT1, EGLN1, GNAZ, GMPS, CTSV, FLT1, COL4A2, FBXO31, ESR1, ECT2, ADGRG6, DCK, DTL, ESM1, CDC42BPA

Column: ijms-14-09686.pdf-1-Symbol_1
Genes (20): TNFSF10, ECT2, STK32B, AP2B1, TNFRSF10B, EXT1, DCK, TNFRSF21, DTL, UCHL5, TSPYL5, CCN4, EGLN1, EBF4, LPCAT1, COL4A2, SLC2A3, TNFRSF12A, CDCA7, TGFB3

Column: ijms-14-09686.pdf-1-Symbol_2
Genes (16): GSTM1, FGF18, QSOX2, SERF1A, RUNDC1, PLAAT1, GPR180, GRB7, IDE, SLC2A3, ERBB2, RTN4RL1, FLT1, FBXO31, HOXB13, GSTM3

Column: ijms-14-09686.pdf-4-Unnamed_0
Genes (5): FGF18, SERF1A, BCL2, MMP9, PRC1
